Paper: PMC12283257
Gene lists read by software from the paper's tables and supplementary files (Rummagene). Names were converted to human gene symbols, whatever the organism studied; row order is not kept.

Column: jmb-35-e2504011.nxml-Table_1-Gene_name
Genes (6): TBC1D3L USP17L7 TAS2R43 NPIPB15 OR4C6 PDPR
